Gene lists read by software from the paper's tables and supplementary files (Rummagene). Names were converted to human gene symbols, whatever the organism studied; row order is not kept.

Genes (506): MFAP2, TLCD1, CYP4B1, COL6A2, ANTXR1, LAMC1, SPDEF, FOXA2, FBXO21, MMP14, CORO1C, RAC2, BASP1, SPMIP6, PRELP, ACTR1A, PLK2, DNAJA1, C1QTNF3, CCT4, COL6A3, GNG11, PLAU, ID3, AOC3, ARL4C, EMD, CXCL10, OLR1, PMP22, GADD45B, MMP11, CCL11, MCL1, GFPT2, PCOLCE, FOXL2, MFGE8, EGR1, KLF2, COL4A2, THY1, VCAM1, FSCN1, CHGA, TSPAN6, MRC2, CXCL12, LYZ, KLHDC8A, STAR, TGFB3, ZNF521, MAFB, CPVL, ACTG2, ELK3, EHF, UQCRC1, PLD3, HTRA3, LOXL1, COL1A1, SFRP2, CPXM1, CXCL13, POLDIP2, RUNX3, MRPL37, GATA4, SFXN3, JUN, HSD17B10, ZFP36, SCGB3A1, SNAI2, ZFP36L1, ACTA2, TGFB1I1, SNRPE, MMP13, EFEMP2, COL3A1, SLC12A8, AGR2, APP, COL5A2, DAB2, FZD1, SCGB2A1, TUFM, ALDH1B1, CMTM3, TMEM47, FSTL1, HOXA5, ANGPTL2, MXRA5, RCN3, CXCL14, CLIP3, IGFL2, OGN, TSPAN3, CAPG, CRB3, PDGFRB, MAL, ROPN1L, SEMA3C, RARRES1, GNAI2, SPARC, ERGIC3, COX7A1, LAD1, DYRK2, PSME1, SCG2, DEFB1, IGF1, COL5A1, RBBP8, LTBP2, COLEC12, KRT7, CIMIP1, FRZB, TRIM22, P4HA1, RARRES2, P3H1, CYBA, RGS16, PIGR, CLDN6, SERPINB1, MAPK15, COL11A1, TIMM10, HTRA1, SDC1, ERRFI1, FAP, ID1, THBS1, LRP1, TCF7L1, SLC2A3, CNN1, STOML2, LAMB1, EPYC, PLXND1, ACTN1, ELK1, FLNC, RGS4, TAGLN, GLT8D2, ALOX5, AQP5, TNFAIP6, CKAP4, LGALS3, PLOD2, CORO1A, F2R, ITGA5, HLA-DQB1, RAB31, TNFSF4, EGFL6, DSTN, PTGDS, ID4, OMD, APOL1, UNC5B, FBLN5, SERINC1, ADAM12, KLF6, HSP90AB1, MGST2, ACY3, ECH1, ZMYND10, PFDN2, GRP, RTN4, LAMB2, TEKT2, IFI16, CETN2, OLFML2B, PLOD1, CTSK, SORL1, INHBA, MOXD1, SYDE1, CMAS, CTSA, EMP1, GSTK1, SMS, ITGAV, PPP1R15A, CPE, IL32, PODN, DPT, MSC, CAPS, ITGB5, SH3PXD2A, TRIB2, SERTAD1, LIX1, TSPAN8, PRSS33, WNT11, PROK1, AHCYL1, GREM1, DDX5, PDCD5, LRG1, MATN3, ADAMTS12, PLTP, COL5A3, NDP, PDGFD, BIK, ELMO3, PNOC, HSD17B6, ELN, FN1, ISOC1, COL12A1, PSMC4, AQP1, CALU, EMILIN1, RAB32, DPYSL3, CCL20, RGS19, ECM1, LOXL2, PALLD, PRPS2, HMGB2, SCGB1D2, SCGB2A2, CTNNAL1, MFAP5, PDLIM7, GMPR, TMEM45B, MAPRE1, NDN, ITGBL1, DUSP1, FST, ARHGDIB, COL8A1, C1QBP, EGR2, PIM2, APOE, MXRA8, ACSL1, NOTCH3, FAM20C, SRPX, LRRC17, NRTN, VCL, MAOB, ADAMTS2, PLS3, KLK11, GJB2, CCL18, ZNF664, RBP1, GFRA1, CCL5, WNT7A, PTGIS, CAVIN1, COLEC11, SERPINF1, CLDN10, TFPI2, TMEM158, C1orf198, TPM2, PPFIBP1, LIMA1, SKIL, APOD, CDH6, SPP1, FOXJ1, TIMP2, FXYD5, MGP, NNMT, PEX6, ATP2B4, RSPO3, COL10A1, NEXN, ABHD4, LXN, JUNB, FZD7, HDAC1, PRRX1, DNALI1, CYP1B1, CTHRC1, TSC22D1, TPM4, RBBP7, NDUFV1, TIMM13, CDH11, CRYAB, CLDN4, L1CAM, KDELR2, TPM1, CD2, PDPN, PALM, GEM, COL1A2, NUAK1, LRRC15, TMC4, RAI14, EIF2S3, RGS2, ITGB2, LUM, PDZK1IP1, NID2, COL16A1, RPL14, DCN, DNAJC4, CD248, ROR2, UNC93B1, SERPINA5, GAS1, REG1A, PDGFRL, SULF1, POSTN, SLC39A13, PPIC, APRT, PIERCE1, PTX3, GJA1, SPHK1, TUBB2A, LOX, AEBP1, COL4A1, NOB1, SMPD1, SMOC2, PCNP, MMP2, AP2S1, GSN, SFRP4, NHERF1, CDKN1A, CYBRD1, ITGA11, TMEM69, SUSD2, NRBF2, CILP2, CXCL9, FSTL3, B4GALT5, PRSS23, CAPSL, SUMF2, IGFBP6, HDLBP, OLFML2A, MYH9, MMP9, CLIC4, ALPP, OLFML3, MAP4K4, PDLIM3, COMP, KRT14, CRISPLD2, TMT1B, DMBT1, MPZL1, FILIP1L, PPP1R1B, DES, KDELR3, BTG3, MRPL51, VSIG4, MYH10, GPX7, TFF2, SKI, CALD1, WDR77, PTK7, MARCKS, PKP2, MRPS18B, ASPN, EHD2, LAMA4, EDNRA, NKG7, FMO2, EIF1, POLD2, OVGP1, PLXDC2, IL13RA1, SPARCL1, MMP19, COPZ2, OBP2A, TIMP3, NET1, DEGS1, TPBG, TMEM119, MRPL14, ASRGL1, HSPG2, SHC1, CILP, STK17B, NDUFC1, MYADM, CNN3, OSR2, TST, PRDX1, CEBPB, CCL2, TUBB6, NBL1, SPOCK1, PGRMC1, GPNMB, AXL, CUTA, SLC40A1, UQCRFS1, FBN1, LTBP1, ALPK2, SHKBP1, PAM, LGMN, FKBP10, APH1A, KCNE4, SUSD3, SULF2, KLF10, VAT1, UCHL1, ITGB1, CCN1, GREB1, TGFBI, CCDC80, FMOD, COL8A2, SLC25A1, ISLR, PDIA4, ODC1, TMEM125, FOSL2, GPC1, CD4, EYA2, MFAP4
Column: JCMM-28-e18021-s009.xlsx-Sheet1-Supplementary_table_5_The_prognostic_genes_in_the_clusters

Paper: PMC10805490 (part 6 of 6)
